Source: Rummagene, which extracts columns of genes from supplementary tables. Genes are given as human symbols even where the study used another organism, and not in the table's order.

Genes (23): CARD9 CASP1 CASP10 CXCL1 GAPDH HPRT1 IFNLR1 IL10 IL15 IL6 IRF3 IRF5 IRF7 ISG15 MX1 NFKB1 NLRP3 OAS1 STAT1 TBK1 TLR3 TLR7 TRIM25
Column: ppat.1009229.s011.docx-0-Gene_name
Caption: immunity and inflammation (S7 Fig). Primer design and validation for an efficient cDNA amplification (**S3 Table**)  Sequence and characteristics of primers used for microfluidic qPCR assays in alpacas.(DOCX)  Click here for additional data file

Paper: PMC8195365
